Paper: PMC9846543 (part 4 of 6)
Source: Rummagene, which extracts columns of genes from supplementary tables. Genes are given as human symbols even where the study used another organism, and not in the table's order.

Column: Table1.XLSX-Sheet3-Unnamed_3
Caption: Click here for additional data file
Genes (2155): DNAJC18 CHP2 SPAG17 PER1 PLAAT1 EPM2A TUBG2 ZNF185 CILP CPNE5 TNS2 PACRG ABCD2 ZSCAN18 CAMK2A CYSRT1 PRKG2 EYA2 CRCT1 FBLN1 GHR SSPN NPR1 VWC2 ART3 JUNB PMP2 SCHIP1 KCNA2 GNMT ALOX15B NRXN3 NRP2 ABCB5 CYP1A1 OR5K2 SPTSSB SOCS2 COL21A1 CYP2D6 RBPMS CTXN2 NIBAN2 ATP1B2 MICALL1 TMT1A UGT2B17 ZMAT4 SLC25A34 AJM1 HBA1 VXN SOX1 NFATC4 KIF5A LIPF FCRLA FBP1 KCTD8 ATP2B2 TFF1 ENPP7 SIDT2 PEBP4 ALDOC GALR1 GRIN2A PSAPL1 SPON1 CDH10 EDN3 PHLPP2 RGS9 GHRL MTSS1 CLEC10A RAB3A LURAP1 MYOZ1 RAP1A SLC17A8 NLRX1 CD164L2 KRT15 CNTNAP3B SNAP25 SMIM24 SMIM10L2A ADGRG2 DNAH11 CFL2 ENDOU NACC2 P2RY14 NR3C1 GPR157 TAS1R1 LIFR VAT1L FAM13C COL28A1 HSPA2 ADAMTS8 GNG7 DES FXYD1 SNAP91 FAM135B ACTC1 ZNF471 MT1B S1PR5 SLC8A2 PIP4P2 RGS4 REP15 S100A2 KCND3 PID1 LEAP2 RBM20 DUSP1 ETNPPL IL18 IL17D UTY MT1E TMEM47 CD300LG FCRL5 THRSP GGTA1 BTC LRFN5 HSPB2 GPR135 PDE8B PHYHD1 ANXA6 KCNG1 CA10 CRNN SEMA4A BARX1 SULT1B1 RUSC2 SOX17 TIMP3 NACAD CORO6 ZFP28 NAT8 PLEKHN1 DMD SIX2 GRID2 MDGA1 ZHX3 CTSF MXI1 ARHGAP20 OSR1 ERLN CARD18 DUSP5 PALM MAS1L ATP4B SPRR3 GPRASP2 C1QTNF7 PHYHIP ZNF853 BTG2 BDKRB1 ZNF331 PABPC5 PDE7B SERPINB2 NUDT11 FGFBP2 SPINK5 HOXA5 GDF7 FADS6 GLUL ALKAL2 PPP1R1A IRX4 GRPEL2 PRELP GPR17 SLC6A19 ITGA8 SPACA9 PRAP1 HSPB1 FABP12 SORCS3 GSTM2 FAM117A FAM180B PDZD4 SGCA BARX2 TSHZ3 NT5C1A SPTBN4 P2RY1 FHL1 MAOB CHAT SACK1C MAP3K20 CRYBG3 MYOC NPY HSPB8 ZBTB47 FOS TM6SF2 TEX26 CA14 C17orf78 PLIN1 ACOX2 ABTB3 NXPE4 SOX5 DTX3 AQP10 GNAI1 C3orf85 PPM1L NFIA PRSS27 C14orf132 GID4 SLC7A8 JAKMIP2 CAPN13 PTGS1 FBXO32 HSPB7 RGS9BP EIF4E3 DLG2 CTTNBP2 CD27 ARK2C HAND2 SCARA3 TMEFF2 RTL8B CXCR2 IL2 SLC25A4 TGM3 KLHL30 CHRM3 NCAM2 PBXIP1 SFTPC SPINK13 NTRK3 KLHL41 RHCG TP53INP2 FAM3D TAGLN LDB3 SLC5A4 RNF222 TMEM79 COL17A1 CLIC6 SLC46A2 KCNN3 RBP2 SLC7A3 MYLK NCCRP1 ATOH8 MAPK10 SPARCL1 SLC51B SFTPD PER3 KRTAP3-2 B3GAT1 COL19A1 NMBR SLIT3 TMEM240 S100A8 SERPINB11 NLGN1 DAPL1 NDN PRKN PENK FGF5 SLC12A1 CAV1 SASH1 CA1 SLC6A4 EDN2 TPM2 SLURP1 SLMAP ACKR3 NPAS4 ZNF135 ABLIM1 TIMD4 INA EPHA7 TPRG1 IL1RN CCNA1 ATOSA PCK1 MT2A RDH12 ADH7 UBE2QL1 EVC FOXF2 GALNT15 SLC2A2 SCEL TMEM63C GUCA2A C11orf96 OLFML3 NOVA1 UGT2B15 ST3GAL3 TMEM151B SLC52A1 FAM161B PNOC C8orf88 RNF180 NEXN TRIM40 MEP1A COLEC12 ALOX12B TMOD1 ANK2 SERPINB13 STON1-GTF2A1L LVRN KLRF1 TMC1 ACER1 PRICKLE2 STUM FAIM2 KCNE4 IVL ADGRG4 C16orf89 SSTR3 RGS11 ZBTB4 SYNJ2BP-COX16 NLGN4Y FAT3 IP6K3 TRIM55 SIGLEC6 PRIMA1 SNX31 KCNH1 OPCML CLIC3 IRX3 JCHAIN PEG3 KRT5 TCF7L1 GOLGA8O TMEM82 DERL3 LY6H NR3C2 DIP2C KANK2 NMRK2 KCNMB2 SLC28A1 SORBS1 CLDN5 CCDC13 TSPAN7 SGCG RSPO1 GPIHBP1 CST11 SLC35F1 PKP1 AFF3 ITGA9 GPX3 PDK4 ADRB3 ASB16 KAZN CADM2 NR2F1 DUSP26 JAM3 RTL5 ZNF25 GRIA4 LAX1 P3H2 SHISA3 HK1 MYOCD ABCC9 TMPRSS11A TUB F13A1 ZFP36 EFHC2 PCARE IL6R DUOX1 ARHGAP10 PIRT DMKN MFAP4 CH25H TTLL7 SPSB4 TCEAL7 SULT2B1 NIBAN1 KAT2B LIPK KCNIP3 IGLL1 PYGM NPR3 TNS1 MT1A NSG1 SLC13A2 ZNF727 CITED2 BBOX1 CEP85L CXCL12 LARP6 FOXN1 DLC1 ALDH6A1 CORO2B RUNX1T1 EPHA4 KRT6C KRT6B SPEG SMAD9 ADAMTSL3 TCEAL3 SLC23A1 MYRIP CHST15 SCN4B ESRRG PCP4L1 JPH4 MT1M RSPO2 KLHDC8A THSD4 NEFM UTS2B ESRRB VSIG8 CTNNA3 AASS ACADL PLN PERP ITGB1BP2 VIT FAXC GEM RHOV IGFL1 C3orf70 NR4A2 FABP1 ATP2B3 ECM1 GGT6 LCE3A CFD POU2AF1 ZCWPW2 SNCB SLC39A2 SMARCD3 IRX1 PINLYP B3GNT6 CPA4 ADRB2 SPINK7 ITGB7 DUOXA1 KL ADTRP DMGDH SLC24A5 ANGPTL6 DUSP19 TINCR ROGDI ADH1B ALK LPAR3 CHL1 PLPP7 TSPAN2 TRARG1 INMT UGT1A10 CDO1 CAMK2G COX7A1 HTR3B INAFM2 ITIH5 RNASE1 WFDC1 ZNF385D CAVIN2 PGLYRP3 PGR GAS1 BMPER C1orf21 SCN2B ATCAY KCNH2 APOB KHK SSBP2 IGFBP6 GNAO1 IGSF9B FLNA NPTXR CPXM2 TAC1 CXCL14 MMRN1 WSCD2 GPLD1 GRHL1 MKNK2 LRRC3B ARHGEF26 CRISP3 ABI3BP BMP6 SPAG16 SI C6orf132 ATP2B4 LCN10 LMO3 FAM107A BMP3 BCL6 PPP1R12B SYNM ANKRD31 ASIC5 CIBAR2 RHOB KRT33A SLC2A12 CYP4F2 SOX15 SLC25A12 PLAC9 IL17B FAM110D TSLP SLC13A4 IL36RN KCNK7 TIPE3 TMC3 APBB1 CCL2 SBSPON PPP1R3C ARLN SLC25A42 RASD2 ZNF536 ZNF667 LGALS9C SERPINB3 NPAS3 C15orf62 CYTL1 MUSTN1 KRT72 GAP43 PKIA CD1A SSUH2 GBP6 MPIG6B KDM5D TRIM29 CES2 AS3MT PHF21B KANK1 SLC27A6 A2ML1 AKR1C1 SLC37A2 FRMD6 CDH19 KLK11 ASB11 LRRC66 MPP7 CBX7 GTF2A1L RBPMS2 HEPACAM DSC2 PCDHGB7 JUN WNK3 GRIA3 ANKRD65 CACNA1H CA11 CACNB2 PCDH9 CLCA2 FOSB MYOT MAGEH1 NAALADL1 GPR25 ESR1 AKR7A3 GDPD2 TMTC1 C1QTNF9 DIRAS1 UPK3B ABCA6 SLC10A4 SPART DEFA6 LRRC2 TIAM1 GYPC SEZ6L GLI3 MAGEE1 GPER1 SORBS2 KRT78 CXCL17 HBD CYSLTR1 MAPKBP1 KLHL10 NXPH3 GPM6B ADIPOQ KLHL15 TUBB4A RAB40A ELAVL4 PRKAA2 CAPN9 EFCC1 FAM124A GSTM5 ZFPM2 GPR55 DNASE1L3 CLCA4 RNF223 FAM181B CIDEB PLA2G12B EPB41L3 PDE1C PTGFR FOXI2 CAPNS2 SMTN KRT2 CADM3 TBL1Y CYP4B1 ZBTB7C KCNA5 ADAM11 CASTOR1 PRKCB SMPX HOXA2 PLIN5 KLRB1 AMOTL1 MAGEE2 SULT1A1 GPM6A PPM1K RNF122 SLC22A2 PGM5 CCDC107 ANPEP PCK2 CDHR5 REEP1 LY6D KRT13 ELL2 PKD2 PYGO1 SEMA3E PCDH11Y DIXDC1 CTXND1 ACKR4 CD207 SHISAL1 MSRB3 FPGT-TNNI3K TCEAL6 FOXN3 KCNB2 MGLL SPINK6 INSC GUCY1B1 SYTL1 GIP SYNGR1 CLMP GNRHR ZNF793 NCS1 DSCAML1 CBX6 ATP8A2 ATP12A CHRM2 CPEB2 GRIK3 CYP2C18 CPNE6 CNR1 FILIP1 STMN2 ARHGEF25 WASF1 LRAT EVPL TOX2 FLNC CALD1 ST6GALNAC6 CRTAC1 MADCAM1 SCUBE2 ATP8B2 OGN ASB5 USP9Y PLSCR5 SLITRK3 GKN1 NR0B1 RND3 BAIAP2 PCDHA3 FSTL5 RRAD PDE1B PRRT4 TGFBR3 PI16 NAP1L2 RBP7 TTC9 PDGFD SOBP GJB6 PAX1 ME1 KIRREL3 PCDHB4 ENTREP1 BAG2 PLA2G4D GSTA1 TOM1L2 MAP1A MITF ADGRB3 SLC4A3 UGT2A3 ZDHHC15 LY9 ADAMTSL4 METTL24 IKZF2 ARRDC4 S100G LMOD1 ACTA2 ENTPD5 AR VIPR2 HSD17B2 SELENOP TMEM252 PLXNB3 MEP1B DCN TSPAN18 ZNF454 EML5 PRNP ANGPTL3 TOX FBXL7 ATF3 PODN RAB30 FGL2 LRRTM1 PSD F10 BHMT2 PPP1R14A SLC9A4 CALCOCO1 SLC6A15 GABRA1 NSG2 ABCG5 DAB1 SSTR1 ATP4A RNF150 VPREB3 CAPN14 COL4A6 CBR1 MXD1 HSPB3 RNF225 RHBG FKBP5 PDE5A PTGIS NPC1L1 PCDHGB6 GABRA5 SULT1A2 CLIP3 ABLIM3 MN1 SLIT2 ILK SLC8A3 CCL21 GCOM1 TMPRSS11F SNURF HIF3A FBXL13 UGT1A7 TACSTD2 STOX2 EPHX3 ANKRD63 GPR20 CNKSR2 ENOX1 EMP3 FBP2 KRT6A MSTN PRPH ARPP21 NPY2R ID4 LRRN4CL PDLIM7 DHRS11 GSTA3 NKAPL MOGAT2 SLC26A3 PRDM8 CLU MPDZ LCN6 MYOM1 DRP2 GAST FRMD1 PAMR1 C1orf116 SORCS1 JUND PDZRN3 GFRA2 TNFRSF17 MTTP VSTM2A TCEAL1 MCAM TMEM255A EPGN FCRL4 TPM1 ZDHHC22 FSIP2 NR4A3 ADRA1A APOA1 POPDC2 CRY2 CERS3 PTF1A SPX C11orf86 MUC7 SOX21 POU3F1 GPT HPCAL4 PIGR CPA2 ACE2 PDLIM3 MAST4 GLYAT HS3ST6 HMGCLL1 ZNF540 KIAA1614 AQP11 GALNT16 MT1G PDZRN4 SLC16A9 KRT77 ANKRD53 NKX6-2 TGM5 KLHDC8B ACACB SPRR1B CPEB3 MAMDC2 PTPRZ1 TMEM253 GJB2 YOD1 PKNOX2 FNBP1 PIM1 SMOC2 KCNJ15 NIPAL4 ICA1L ENAM ABCG2 ADCYAP1R1 AHDC1 ITPKB CMKLR2 RECK MLN NR4A1 FNDC4 CLVS2 CPEB1 RNLS MYEF2 DGKG IL16 NRG2 SNTA1 NKX6-1 PRMT9 CLEC3B SLC28A2 KRT79 PTGR1 CELF2 SHISA9 SCARA5 KY FAM149A ANKRD37 PPP1R12A RBFOX3 KCNJ13 KCNQ5 TNXB ADAM33 CPB1 PBX3 SPHKAP CDKL2 EPHA5 PRKG1 PAK5 SPINK8 ACTG2 PLIN4 PLA2G5 GFOD1 DHRS1 ADGRL3 SPRR2D PDIA2 ASXL3 PTPN13 ANGPTL1 ETNK2 USH1G ADCY5 HPGD KCNE2 ABCA10 CPED1 VEGFD IL20RB C3orf18 RCAN2 MRGPRF CC2D2A SYPL2 LRRC4 CKMT2 GSG1L C22orf23 AKR1C2 CREB3L3 DIRAS3 CASQ1 ALDH3A2 SYT16 GSTM1 BCO1 NRXN1 STK32B PCP4 TRIM50 LPAR1 TMEM132E CRYBG2 PLD5 MPP2 ANXA1 LGI4 FER1L6 CNFN LIPI MYL9 PRRT1 AMER2 AMTN ZNF582 DLGAP2 RELN SH3BGRL CCDC69 MMP28 DSG3 HS6ST3 C16orf54 HTR1B ADH1C LGI3 JPH2 FOSL2 CHAD PLCL1 IL1A SPRR2E PITPNM3 FBXO27 FBXL22 CSRP1 PPP2R2C GPR22 AADAC BEND5 LYNX1 MPPED2 SLITRK4 DAAM2 FGF14 ALOX12 MAGI2 POPDC1 SNRPN NAP1L3 EVC2 CYP2C9 ANXA8L1 CD36 HIPK4 ARC SLC22A17 C1QL1 PGA3 MYOM2 AKAP12 LTBP4 C1QTNF2 DENND2C CALML3 LRCH2 KLHL4 ADCY2 KLF4 MC5R PCSK2 ASAH2 TXLNB TRIM6 FGF10 ZNF626 LAYN PALLD CACNA2D3 ATG9B TMEM108 DPY19L2 FGFR1 CEACAM18 SLC5A5 ANKRD35 PPY ZNF677 CLIP4 TPSD1 GPR87 PTH1R SPAG8 GRHL3 NKX2-3 PDILT TENM2 MAP1B HACD1 ITGA1 PDE9A ITLN2 ATP6V1G2 SFN SLITRK2 SLC2A5 PGC RGMB PCDH7 HSPA12A OGFRL1 TAFA4 INSYN1 KIF5C CHADL CTF1 SYTL5 CBR3 TMEM25 PLCD4 MYH11 NECAB1 TENT5B SMYD1 KRT1 COL4A5 PKHD1L1 ADAD2 PTN AHNAK2 CIMAP1C GPRASP1 TLN1 CIMIP2B PRKAR2B DGKK INKA2 PHGR1 IMPG2 FRRS1L PLCD1 RPRM TGM7 OTOP2 KRT3 CRISPLD2 SALL2 KRT20 SLAMF7 C1QTNF4 MLLT11 KIAA0408 HTR7 TEAD1 NUDT10 TMOD2 CCDC80 SCIN SV2C EBF4 NME5 MS4A8 GFRA4 PDZD2 SLC60A1 PPP2R2B IL36A ARHGDIG RXRG SCGB2A1 ITPR1 TCEAL5 AGTR1 KRT16 OTOP3 PDE2A NMUR1 ITM2A DGKB NPPC GOLGA8R TFAP2C HSPB6 CSRNP1 DUSP21 ZG16 GPA33 PTGER3 TMPRSS15 ANGPTL5 PMP22 SPRR2A DYNC1I1 JAM2 FCER1A FRMPD3 NFASC CHRDL1 ACKR1 KLHL33 FABP2 TUNAR GPR15LG SMIM10L2B BMERB1 TMEM238L ZCCHC24 PTX3 CYBRD1 LHCGR MZB1 DCAF12L2 CYS1 LGI1 HOXC5 SLC1A7 DZIP1 CPO ZNF365 SLC6A1 ARSF FABP5 RASL12 CSPG4 TIPE1 TCEAL2 ADHFE1 ELAVL3 TTC36 SELENOM FLRT1 TNFSF12 RIMS1 ANGPTL4 CYP11A1 DCLK2 FGFBP1 AADACL2 PPP1R3F ZNF483 SYNC RPTN LYPD3 KCNT2 HRNR MFAP5 UNC5D RIMS3 ZNF425 BMP5 LRP1B HOXA4 PAX9 AKR1B15 KLF2 CIDEC DOCK3 ANGPT1 ABCA8 MALRD1 MORN5 LTB4R VLDLR TPD52L1 AVPR1A DYNAP WFDC5 DSTN LNX1 TMEM35A CDHR3 FXYD6 PCDH10 FGF2 LMOD3 PPL GNAL SRPX OSBPL1A ANKS1B MKX PPP1R3G LDHD BAG3 ALDH1L1 PTCHD1 PLP1 PIM2 ASPDH CNGA3 UCN3 WNT4 ZNF354C TMPRSS11D ENTPD3 CKM LDOC1 ECRG4 CHRNB4 ITGA7 TFAP2B IL19 TSPYL2 KCNA3 DENND2A OTUD7A CYP4F22 DACT3 APOC3 ARHGEF4 LEP AP1S2 SLC2A4 PDLIM2 TUBA1A VSIG10L GADD45B SLC2A7 ALPI CDH8 FUT9 MUC21 ANTXR2 CRABP2 ZBED2 LHX5 PNMA1 DNAAF9 SEMA3D CCDC184 SLC7A14 BNC2 SPATA4 CSRP2 SEMA3A CAST MINDY1 SLC8A1 ST8SIA6 IL12A HAPLN4 PIANP CLEC4G AKR1B10 GSTA2 PKD1 CAND2 GABARAPL1 STON1 ATP13A4 ASB2 GLCCI1 MPZ MCC S100A14 DGKA BOC NRG4 NDRG4 MAB21L2 IL38 SPATA22 ASAP3 ZNF385B LYLDT1 MYMX FAM229B KCNQ4 INPP5A NDST4 CLEC3A CCDC178 MID2 ZNF426 PLEKHO1 MAFF PADI1 WNT3A GAL3ST3 ABHD5 ST6GAL2 CAB39L SEMA6D MYL3 SLC35G1 ANKRD33B ASTN1 FMN2 MC4R EML1 LYVE1 MAP6 MAPK4 DCC NFIL3 SYT15 KCNIP4 THRB MALL MAL LGALS7B ZCCHC12 PDLIM4 NPTX1 TREH HPGDS GFRA3 RAB37 MAB21L1 PDE3A B4GALNT2 MICU3 WDR17 TSHB TMPRSS11B FAHD2B TBX10 RYR3 ACTN2 RTL3 HS6ST2 C7 AQP4 ATP1A2 NTNG1 IGLL5 LRRC52 CA7 PBX1 MT1X MYO1A RNASE7 ST8SIA3 ENHO MUC5AC BMPR1B ZSCAN31 ABCA4 SERPINB12 UNC45B RNF217 P2RY2 PMM1 LEPR LTF TTC22 RASGRP2 ZFP2 MYOZ2 PNLIPRP3 COL6A5 PTGES3L ARMCX1 SLC16A6 IGFBP5 DAPP1 MYL4 TAC3 ADAMTS1 GUCA2B PDCD4 BCL2 KRT24 PRX SLITRK5 CDHR2 TAMALIN TNFRSF13B GRIK1 HLF SGCE PPP2R3A CARTPT UNC13C KLF9 DCT CD79A GRIK5 IGSF10 SPRR1A CSTA CNN1 EGR3 MPP1 LAMB4 FRMPD4 GLTP COL23A1 FNDC5 ADCYAP1 CACNG7 CLDN17 SCNN1G GLIPR2 GCNT4 ARHGEF37 SH3GL3 UGT1A1 IQCN GSDMC RASGEF1C KLC3 CGNL1 GNG8 TMEM40 B3GNT8 RIC3 C14orf39 ENPP3 CPE GLRB NRSN1 OLFM3 CALY KLK13 UST MUC15 FBLN2 FAM43B TP63 ST8SIA1 CDON PLCXD3 RBM24 RAET1G FAT2 USP2 EPS8L1 RASSF5 VILL NAT2 DPP10 CAVIN1 NCAM1 MLNR MAPT LCT ARG1 DCAF12L1 PLPPR5 ALDH3B2 TPSAB1 MS4A10 DNAJB5 SYNPO2 RGMA SH3BGR RAB9B SDR9C7 OSGIN1 KRTDAP PTPRS MASP1 L1CAM MXRA7 CRYBA4 SERP2 ABCC8 F11 CCDC9B CHD5 NOS1 GSN MEIS1 DEFB131A GOLGA8N NEXMIF MEI1 CA2 ISL1 SPOCK3 FCRL2 FAM25A SVIL LIX1 CCKAR SLC10A6 TRPC1 LORICRIN FYCO1 CHRNA3 OMD FOXE1 FOXF1 N4BP3 PRDM6 COPZ2 NAP1L5 RANBP9 TMEM236 CXCR5 RAI2 WFDC12 NDST3 ACE CROT GRPR GRIK2 AOX1 BTNL3 LRRC10B SLC6A11 VSTM4 GLP2R VPREB1 ZEB1 PPP1R12C GNAZ ZNF728 HEPHL1 MB NNAT RPS6KA5 TXNDC5 TRPC4 ASPA STARD9 CERS4 GPR52 SCN9A PALMD GKN2 KRT35 DMRTA1 SACK1A MTURN XDH COL8A2 CHODL G6PC1 ADGRD1 LAMA2 BEST4 SOD3 RTP1 S100A12 MMP27 TMEM132C CPA3 IL36B MIXL1 SNTG2 GPR15 BCHE WLS RGS5 BNIP3 KRT73 KCNJ16 CD79B FAM25C ZNF662 MYRFL SLC16A12 SYNDIG1L LILRB5 FOXP2 HOPX PCDHGC3 CHRM4 LRRC3 ANO5 PGLYRP4 EPB41L4A FERMT2 FEZ1 GDPD3 VSIG2 EID3 TENT5C HFM1 PM20D1 ETFDH CTSG NEGR1 KCNN2 RERG IL6 SIK1 DEFA5 AHNAK RPS6KA6 POU6F1 CNTNAP3 TTC28 DST EMILIN3 FRZB AIF1L TPO KRT31 SYNPO2L TRIM74 APOA4 PSCA TAGLN3 UPK1A CMA1 CSTB SIGLEC11 TCP11L2 C14orf180 CEACAM20 KLF10 CCKBR LCE3E RORA GRIP1 ANXA8 SLC5A11 KERA SATB1 TRPS1 MME ABAT ACSM5 KCNB1 SMIM5 GPR155 ERICH4 CABP7 KRT37 CAMK1D CRYBG1 WFIKKN2 SERPINB10 EVPLL ICAM3 TACR2 ZSCAN23 GRID1 GJC1 CMC4 MTUS2 NRG3 SERTM1 MAB21L4 PTGDR2 DSG1 HTR4 PJA2 BNC1 ENTREP2 TMEM74 DPT MGAT4C PRUNE2 FAXDC2 SCUBE1 ROR2 XPNPEP2 MGAM DDR2 CABCOCO1 CLCA1 AQP3 MEIS2 TMEM8B AKAP19 LRRC38 IL11RA CCDC146 RERGL ADH4 ELOVL4 DMPK PCDHGA2 CCR10 ATRNL1 GYS2 TGM1 DISP1 CYP1B1 CYP2C19 CMYA5 DDX3Y KLF15 SLC7A9 EGR1 EFS CMTM5 DCLK1 RORB SLC46A1 AOC3 ACP3 SLC15A1 CNTFR CFAP221 HILPDA GPR62 LY6G6C FAM110B KCNIP2 CYP39A1 GALNT17 PCDH19 SH3GL2 MSANTD1 CYP3A4 NIPSNAP3B VIP DCHS2 LANCL3 PHOX2A NTN1 C16orf86 CAP2 TMEM154 CWH43 LRRC4C TREX2 SPINK2 TLE4 BFSP2 C6orf58 FETUB HCAR2 AMPD1 NUGGC TXNIP ATP13A5 SLC51A CDH20 GPR27 ABCG8 GREM2 CRYAB TUBAL3 AARD IRAG1 OR2L13 IL1RAPL1 ANGPTL7 ZNF835 TDRP MUCL3 FABP4 SLC18A3 GNA15 CFAP20DC S100B TACR1 SPRR2B ZNF157 DSC3 CNRIP1 ACER2 NGB KRT4 CCN5 KRT32 GRIA2 ADRA1D TGFB1I1 CCER2 RHOJ SCN7A FHOD3 CRHBP UGT1A4 LCE3D STMN4 RGS2 CIMAP2 OR2W3 DSP ANXA10 TMEM59L TEF SLC5A1 VSIG1 BCO2 CKB ARL4D BCL2L2 CYFIP2 RNF103-CHMP3 NCKAP5 LRRC17 GPR12 SSC5D BLK XG CCBE1 GAS7 TENM1 PHC1 HCN2 ALDH3A1 CNTN1 CEND1 LPP TNNI3K SLC17A7 MEI4 PLA2G2C RAB6B ZNF750 CCDC110 PLAAT2 CEBPD CIDEA WNT9A SVEP1 INKA1 LONRF2 RNF112 ZDBF2 RND2 CNTN2 XKR4 MYL6 TCF21 CDKN2B CBLIF SERPINB4 MRO TMED6 SLC9A9 ALDOB EPHA6 LMO1 SUPT20HL1 NCR3 TBX5 PAIP2B BAALC BCAS1 PGA4 PHOX2B KCNA1 CLCNKA GRP UGT1A5 HPSE2 DPP6 SCNN1B TMPRSS11E SYT10 DHDH NEFL KCNMB1 GUCA1C ABCG4 TFF2 SKIDA1 PARD6G BTNL8 DNER RAET1L LGALS7 FHL5 MS4A2 KCNMA1 COXFA4L2 KIT NCALD RADIL TRIM73 CDHR1 SOCS3 SLC5A9 KLK12 TSC22D3 KLF8 MUC22 FOLR2 CCK MAOA SGCD HAS1 SBSN NDRG2 KCNK3 SUSD2 GJB5 AKT3 CASQ2 REEP2 FLG2 RANBP3L FAM3B LMAN1L CACNA1C HBB CDKN1A CCDC160 ANKRD34A SLC5A7 CNTN3 EMP1 CD19 LIMS2 SLC30A10 ACY3 BEX4 SOSTDC1 RAB38 PKIG HCN1 MLIP MAB21L3 NLRP6 GFRA1 PINK1 ADARB1 EIF1AY OTC AK5 TP53AIP1 P2RY12 ADAMTS15 GRIA1 BHLHA15 PCOLCE2 IRF4 SFRP1 ABCA9 GDF10 MAP1LC3C KPRP SUSD4 DTNA HRH2 GAB1 LRRK2 TPSG1 HDC SLC26A7 SETBP1 SMIM10 TUBB6 PGA5 GPAT3 HTR1E MYZAP SPMIP8 MAF S100A9 P2RX2 S1PR3 AKAP6 HBA2 TMEM100 FLG EHD3 FMO2 PNCK ELANE LGALS9B PARVA ADAMTSL1 SYNE1 CCL14 ENPP6 APOBEC1 SNCG IGSF11 TMEM221 RAET1E ASPG MUSK SCG2 ZBTB16 MS4A18 NBEA JSRP1 RYR2 SEPTIN5 SRY BNIPL FOXD3 SLC16A7 PITX1 APOBEC2 PRDM1

Column: Table1.XLSX-Sheet3-Unnamed_4
Caption: Click here for additional data file
Genes (1455): CPNE1 HROB PLA2G4B KIF2C KNL1 RAD51AP2 HAGHL CHAF1B LYG1 PRR22 FNDC11 SOX4 PLPPR3 GAD1 HAVCR1 URB2 BRIP1 CKLF-CMTM1 PABPC1L MTFR2 F2R MAGEA12 DDX11 MYBL2 PLK4 DCBLD1 DEPDC1B SLC22A16 RIF1 EPHB4 OR2B6 SKA1 QRICH2 CDCA8 PRSS51 ADAMTSL2 POMK DCAF13 FEZF1 GRAMD2A ERVW-1 POLD1 APOE COL11A1 NAA25 FOXJ1 CDSN MMP8 IL37 ERVMER34-1 CRP FIBCD1 CCNB2 LMNB1 SMCO2 WDR72 FSTL3 CMTM1 E2F7 OGT IFNE NOL6 IGF2BP1 ANOS1 BAMBI CFAP44 LCTL CATSPERB KCNC3 SPHK1 AQP9 FAM91A1 EXO1 DUSP9 CRYGS AMH IGFN1 ZNF367 ANP32E TMEM201 NXPH4 ZNF600 TTC13 MSH2 PIWIL4 RECQL4 PIMREG XPO4 SCML1 FOXS1 TIMP1 FAP RCOR2 INCENP LEMD1 CDK12 SNORC RASGEF1A ZNF280A DNASE1L2 MDFI GPRC5A CAPN3 CEMIP F2 ZNF714 CENPL CDC25C BGN RPS6KL1 TNFRSF10B ZWINT CDC25B NPIPB11 PAH SEMG2 PLOD3 NOX4 PHF14 CIP2A CREBZF DDX21 ZNF267 NOX1 VAV2 CCDC198 COX6B2 POLR3G RDH8 ANGPT2 HMMR ITGA2 DMBX1 SIX3 TYMS HRG RBL1 TAS2R3 CD274 CDRT15 POU6F2 CLDN2 TNFSF9 FN1 POU5F1B PLEKHG5 LIPC ZMYND15 PCNX2 PI15 COL5A1 SEMA5B GAL3ST2 ZNF789 KLHL31 STAMBPL1 IL2RA XKR5 BOP1 SERPINA10 IGF2BP2 HOXB6 HHIPL2 EPSTI1 CLCN4 SERPINE1 ULBP1 USP31 IPO4 TFAP2E ZGRF1 CEP295 GCM1 MMP12 TAS2R13 PCLAF MFHAS1 XAF1 HTR1F PSAT1 CDH11 PDGFRB ACP4 NELFCD LRP8 KIAA1549L DRD1 TNFSF11 ZNF556 GPR45 FKBP10 KIF20A RFWD3 KIF18A HTR2C PBK TMPO FANCA DNMT1 C4BPA CALHM3 CEMIP2 ZIC2 CIMIP5 LCN12 SLC28A3 RFC3 L1TD1 KIFC2 MAGEB6 TNNT2 TESMIN SLC43A3 RCC2 CHDH CHI3L1 DEFB131B TMEM63A RBM12B IL17C RUFY4 ERMN DHRS2 DNAH2 TYW1B MAGEA10 CACNA1E PDZD8 RCC1 RNASE10 SIX4 CCNE2 ITGBL1 NUP62CL IFNL3 SLC22A11 STOML3 HOXC8 DSCC1 SYT13 RUMY4 PLEKHG4 PCDHB8 GOLGA8B TASOR2 RAB6D COL8A1 NCAPG2 LRRC9 TRIM59 BMP1 SBK1 C4A POM121L2 STRA6 SULF2 TBC1D30 LAMC2 PEDS1-UBE2V1 CHRNA1 ZNF525 YEATS2 MMP11 ASB4 CACNA1F PPAT SLC12A7 SPZ1 FZD2 NCAPG RHBDF2 CKAP2L EEIG2 PROX1 FBXO43 EPHX4 TMEM145 CENPP PRSS33 COL4A1 DZIP1L CNGB3 LGR5 CENPN SMKR1 MFAP2 KCNJ2 DDX39B AQP2 CSRP3 TBX4 GPC2 OVOL3 C5orf58 AGAP5 RTKN2 MAMDC4 NKX2-1 COL1A1 GREB1 GFY HNF1B DSN1 SLC22A1 TNFRSF11B PLEKHS1 ILDR1 DAGLA PPM1H STAT1 SCLY TGIF2 SMG1 SRCIN1 RARRES1 PARPBP LIPG OBP2A RHPN1 DARS2 NLRC5 CENPK IQANK1 TBC1D4 C20orf204 ATAD5 POP1 LRFN4 HOXC9 AUNIP PNPLA5 ZNF28 B3GNT4 TRIM31 GJA3 CHSY3 MTMR11 HOXC13 COCH TTYH3 FRMD5 IDO1 TWNK PRR11 HNF1A SNX10 HNRNPCL1 MDN1 BCAT1 TNNT1 PVRIG CASP2 TTF2 LDHAL6B MSX2 GREP1 CTPS1 CDCA2 PLGLB2 ZNF711 CPLX1 CALHM5 LBX2 SLC1A5 LINGO1 PCDHA12 HAL LY6G6D ATP13A3 DNAH17 KRIT1 GCNT7 TRRAP ORC1 CLDN6 INSYN2B UBE2C C5orf34 DOC2A MSLN IGF2 PRIM2 RASAL2 ZNF469 FGF19 C18orf54 SLC7A6 DPY19L1 ENC1 TAS2R19 SLC16A8 COL3A1 ASPM ICAM1 DLL4 TNFSF4 KAT2A SPDYE5 CLDN16 BIRC5 RNFT2 AURKB LY6E FAM111B SMIM35 HMCN1 ANKIB1 SAPCD1 TMC7 HOXA10 COL6A3 COL22A1 RNF133 MAGEA2 OVGP1 PAX8 FAM9C PLPPR4 FAM111A CDC6 SERPINH1 NPFFR1 STIL TRIM17 PIWIL1 C2CD4A C11orf42 FCGR2A AKAP4 SPDL1 AGT DTL IL23A CDKN2A GGH C1QTNF6 TTI1 STPG3 FAM24B SOHLH1 ZHX1-C8orf76 CCNJ ANTXR1 OSM L3MBTL1 UTP25 HOXB9 LMX1B LRIT3 MAGEA2B CATSPERQ CHEK1 IL17RB CD276 ESPL1 NKRF CELSR1 CYP27B1 CCSAP KIF24 WNT8B TNFRSF9 AJUBA CFAP45 CCDC78 AURKA SPAG5 KIF20B TRIB3 NCAPD3 GABRD PUS7 P3H4 PLA2G2A JAK3 UBD PSD2 PRR7 ERI1 GBP4 GUCY1A2 CDT1 FANCD2 PALB2 DKC1 IGFBP3 DCAF4L1 MAGEA8 SGO2 ANKRD33 DNAAF3 LRRN4 KIF26B RAD51 KIF11 FAR2 CCDC166 CKAP5 CFAP47 EZH2 ZNF239 LCE1E GABRR2 MDM2 SSC4D PDCD11 CCDC144A COL1A2 MAP4K4 LCN1 CRYBB3 TEDC2 CPXM1 HOOK1 ESF1 ADAM12 LRATD2 IER5L PAWR IGFL2 OR2I1 SAP25 COLGALT1 SLC45A2 ROS1 CGB5 CFAP43 STC2 PLEKHD1 CLEC5A AMELX SAMD5 HOXA11 ZNF774 INSL6 CEP131 IL18BP CSE1L PNMA5 FOXRED2 MND1 CBY2 FERMT1 KRTAP5-10 ATAD2 NKD2 MATN3 TREM2 CNTNAP2 ANKRD61 SCRT1 MAGEA1 SLC5A2 OAS3 OLR1 ESCO2 BIRC7 FEN1 SLC35E4 CST4 BICD1 ZC3HAV1L RSRP1 NEMP1 MYLK4 LMLN NUSAP1 SLC9A5 SPMIP1 NT5DC4 CACNG8 ANKRD13B PLA2G2F XPO1 TBATA PAQR4 QSOX2 GBP5 H3-4 TARBP1 MAGEA11 PSRC1 OTX1 PTPRU ADAMTS18 CDC20 ZFP69B MESP2 CEP135 CENPU MROH6 CCNP CCNB1 CEP55 ARHGAP4 ZBED6 ACAN MYO18A CEP83 SGO1 THOC2 CPAP TOMM34 CCN6 MMS22L MTHFD2 CENPA LRRIQ4 PRELID3A SMC1B SYNE2 ZNF460 SRGAP2B KCNJ14 NRCAM ASCC3 HAUS7 ATAD3B COL27A1 RUNX1 TONSL SUV39H2 RNF213 AGAP6 ERFE CCDC138 FOXD2 SPATC1 HOXC10 SKP2 OSMR KIF23 MMP3 CCL3 SAPCD2 KRTAP3-1 PCSK9 SLC17A9 PRC1 CBX2 CARD14 F5 TIGD1 SLCO1A2 TUBB3 MINAR1 PLEKHA8 BCL2L2-PABPN1 C19orf84 FCGR3A FMNL2 CD200R1L TRAIP TPBGL NFXL1 UBE2T CEP152 RUMY2 NHS BTBD19 ANKRD45 CGAS ADGRG1 DLEU7 IGSF6 CHD7 HASPIN P4HA3 CLDN20 LY6G5B NUTM2G CXCL8 E2F1 TBC1D31 SH2D5 RSKR CSPP1 PRSS58 BLACAT1 SMC4 STPG4 ADAM29 TAS2R38 ZMIZ2 NME1-NME2 SFMBT1 SATB2 ADAMTS14 MEST PNPT1 ELOVL3 ZC3H11D MEIKIN TTLL2 SRMS KCNAB3 POLE DCLK3 ZNF761 GINS4 NAT10 TAF1D SLX4IP CSAG1 FOXP3 PRR5-ARHGAP8 RDH16 MYBPH CEP170 CXCL1 HAPLN3 SDS ONECUT2 BUB1 BRCA1 PKD2L1 PSMD3 PMEPA1 TGM2 PRAME MS4A14 ADAM22 NOP56 NCR3LG1 SLC12A8 TDRD5 MORC4 HOXC12 DLX4 CEACAM16 COMP VCAN ELOVL7 CHEK2 MAGEA6 PRSS53 CDCA5 DEPDC1 DONSON CST2 ZNG1F NPHP4 RRM2 ADAM8 PAICS BUB1B CEP85 CHML BORA AHSG HPDL CSF2 ZNF697 TSPEAR HJURP TMEM26 MYO1B HSP90AB1 ALPP ADGRD2 COL5A3 ACTBL2 FANCI SP8 WDHD1 WARS1 TRAF5 BLM DIAPH3 RRP12 CHAF1A ADAMTS2 ATR GJA9 PROZ TMEM89 SPARC RUMY1 WDR87 CFAP157 MAPK15 KNG1 CD300LF PODXL SKA3 CCT6A TNNC1 ARL9 HSPA6 SLC29A2 PTK7 NCAPH MYBPHL RAB40AL ECEL1 ARHGAP8 SPP1 BATF2 ZNF280C COL10A1 LOX CLDN9 MAP3K21 LRRC15 ZNF587B CLPSL2 SAMD9L DCSTAMP PAX2 FHOD1 ASPHD1 SLC6A14 THBS2 SLC44A5 ACTL8 WDR27 LIF COL12A1 ZNF195 OSCAR INTS8 DNAH3 DTX3L UHRF1 CCL7 ANKRD1 IMPG1 NEB C2 GPR19 EGFL6 NUF2 HK2 MXRA5 NXPH1 CELSR3 RAD18 C20orf144 B4GALNT4 GPR176 ELFN2 SLC11A1 PRKCG CEP192 ZNF888 PLAU TFAP2A ZIC5 CD177 QRSL1 PEX1 DIO2 TNFAIP2 ADGRE2 CENPE FJX1 MMP10 UCN2 FANCB APOBEC3B PRSS56 ALB CHST1 KRAS KCP CDCA7 CSAG2 FIGNL1 CDH3 ERBB2 MNX1 SFI1 HELZ2 NPIPB4 PABIR2 MAD2L1 RAD54B PGM2L1 UAP1L1 SYT8 PROSER1 RCN1 DNAH5 XPOT NPSR1 STRA8 SAGE1 CENPO HMGA2 PLAGL2 TOP2A CCNI2 KRTAP2-3 CST1 GPR158 HOXD12 CNTF CDC25A PASK MYBBP1A CSAG3 SLC39A10 ADAMTS12 PIGW RIBC2 CAD SLC6A7 MYOM3 GDF15 SLC4A11 LRRC39 CD80 FAM227A ECT2 MSH5 SAA2 MFSD2B GRIN3A CENPI CPNE7 OSBPL10 ITGB8 CALML6 RAB15 STAC3 DNA2 CTAGE9 MC1R MEIOC TAS2R20 TAP2 RTL1 ARHGAP39 CENPF LHX4 GDPD5 ZNF716 HEATR9 TTK RAD54L P4HA1 TAS2R60 CTSV PTCH2 MAGEA4 IFNL2 ITIH2 EVA1A DPF1 CXCL9 FAT1 PRR5L GTPBP4 TCOF1 SEZ6L2 MANEAL INHBA AGRN MCF2L MMP14 PLK1 MTBP ATP6V1C2 PIF1 CCDC150 XRCC2 TFEC GRM8 DBF4B ARHGAP11A GGCT POLQ HMGB3 TOPBP1 PKDCC GNGT1 C1QTNF8 DCAF4L2 GLIS3 OXTR PILRB FNDC1 ACBD7 APLN MPHOSPH9 BEST2 YJEFN3 DNAH1 LTBP2 HS3ST2 BMP8A FAM186A CACNA1D CDC45 THY1 MEX3A STK32C NUDCD1 CLSPN GJB7 TRMT6 INHBE PIK3AP1 SPOCD1 TLR2 LARGE2 USP43 NSD2 BRCA2 NOTCH3 LPIN3 COL5A2 FOXL2 NEIL3 EML4 CEP78 CALB1 HOXA13 CCT2 LPCAT1 GAS2L3 HGH1 POLD3 WNT2 ADAMTS6 MELK PKMYT1 PRKDC C6orf15 RNF43 LRRC69 SMC2 TEAD4 M1AP PLXNA3 COL18A1 MYLK2 STRIP2 ZWILCH MGME1 HSP90AA1 CAMKV R3HDML TUBA3D POLE2 P2RY6 NEK2 AKAP5 RFC4 MUCL1 NEURL3 DKK2 DCDC2 KIF4A LILRB4 RNF207 GAPDHS SOX12 CILP2 CTAGE8 UTS2 KIFC1 TAF4B ASCL2 MMP13 MCM4 SPDYE6 EPHB2 RCN3 SPTBN5 PALM2AKAP2 TANC2 SFRP4 CHTF18 SLC5A6 DNAH14 KLHL17 CYP2W1 ERICH6B MC2R FNDC7 CTAG2 PLXNA1 CCDC18 SALL4 ULBP3 MCM10 CT83 SYCP2L PGGHG KIAA1549 NSUN2 CEP72 CORIN CCDC73 NDC1 KIF14 TACC3 DNAJC2 APELA ABCC4 CCNF SLC1A3 SRPK1 OSBPL3 EVX1 CPT1B GINS1 DKK1 IGFBP1 NOXRED1 UTP20 KCNMB3 RDM1 IBSP NETO2 ZNF724 KIF15 ASPN ZBTB9 IQUB GRIN3B DLL3 SLCO4A1 SEMG1 FRAS1 CEP250 TMTC4 KCNH8 CASK NUP107 HELB TICRR PODNL1 CCDC194 DGKI TAS2R5 CDH24 ETV4 MASTL TPX2 TNFRSF25 TBL1XR1 TEX19 ZNF841 ARHGEF38 HSPD1 SULF1 GEN1 CGB3 ANLN VWA5B1 EME1 RANBP17 LYAR EPOP LHX2 IFT56 NFE2L3 TIMELESS ADAMTS7 LMNB2 NOLC1 KIF18B LHX9 ARMC3 TRIM72 RELL2 POLA1 IFNG GRB7 GBP1 SAMD12 KLHL35 TMEM132A MAGEC1 SLAMF8 MSR1 RMI2 ITGAX IGFL4 LRGUK NCAPD2 TRIM71 SPATA46 DDIAS LSMEM1 MYB KNSTRN PARP14 CXCL10 LOXL2 ANAPC1 GPR84 DBF4 FGL1 DHX37 MCM3 MEGF6 CREG2 SRRM5 PVR CARD11 CTHRC1 MAGEC2 TOP1MT HELLS TLCD4-RWDD3 DDX31 ATP2A1 SUMO4 AGAP4 MAK RGPD2 PRSS21 PAEP KLHL11 GTSE1 ZDHHC23 E2F3 PLXNB1 SIX1 PTPRO TRPM5 CAVIN4 TNFSF18 GPATCH4 CDK6 RUMY3 ALLC FGFR4 TAS2R4 CDK1 FIRRM TNNI3 ISYNA1 HOXC6 RHEBL1 MICB WDR90 KRTAP4-1 RACGAP1 ZNF117 SPDYC ITGA11 TMPRSS5 FOXE3 LSG1 RAI14 ZNF572 EPYC ORC6 CFAP251 PRRX1 MET TBX15 AANAT OLFML2B NUP205 FANCM CXorf65 RGS21 CCDC14 LZTS1 FAM81A RTN4RL2 C2orf15 P3H1 SPATA17 TAFA5 TRIP13 PKHD1 SH2D4B MYO7A DYNLT2 IL4I1 HSPH1 HOXC11 DNMT3B POU5F1 HPX SH3TC2 PUS1 MELTF TRPM2 PFAS ABL2 POU2F1 SINHCAF SHCBP1 PRR19 IGF2BP3 HAUS6 SPATA25 F2RL2 NOP2 H3C12 LIG1 CLDN1 GP6 CDC7 MKI67 E2F8 ADAT2 PADI2 HEATR1 ERCC6L CCNA2 RFX8 PHF6 ALG1L2 PMAIP1 TCHH CARMIL3 CCR8 KCNK9 POLR1A HOXA9 SLC6A3 DLX6 PBX4 PBOV1 PDE6C LBP TROAP POLR1G QTRT2 XIRP1 MACC1 H2BC18 HENMT1 FCGR1A CHST13 SHOX2 RIPK2 OR2AG2 BAAT SMTNL1 UCN ACOD1 NDC80 DRICH1 ALPG HAVCR2 DHX34 HTRA4 MCM2 BTBD16 LIMK1 TDRD6 MTHFD1L CYP19A1 SOX9 CLCN5 MCM7 ZNF217 THEM5 LAMB1 NR6A1 POLR1B NUP155 LEF1 CHIT1 ZNF587 CHORDC1 NPIPA8 RAD51AP1 ARAP3 KREMEN2 SLC5A3 KNTC1 METTL27 PLA2G7 NOTUM PRKX MAT1A TMEM52B NBPF9 JADE3 LAMP3 COL9A1 ESM1 MCTS2 CDH6 XPO5 KIF4B PMFBP1 ZNF695 IL13RA2 FCHO1 APOA2 PKD1L1 HPSE JRKL IQGAP3 FGD6 ZNF860 ATP11A FOXH1 KPNA2 FOXM1 CIT SASS6 KRTAP5-1 MIOX CKAP2 TRIM10 ALX1 COL7A1 HEYL LRRC46 OR1J4 SCART1 CDK3 ZBTB41 WT1 SLC26A8 RAB3IP STYXL2 STK31 HSD17B3 CD84 FBXO41 AVIL MYH7B DCLRE1A TKTL1 SPDYE2B C4B CSMD2 CXCL11 TERT APOC1 SEPTIN11 MAGEA3 ABCE1 ACRV1 WDR62 JAG2 WDR97 HK3 SPC25 ACLY CLDN12 TRIM46 MCM8 LEFTY1 CCNE1 EN2 ZNF485 DLGAP5 GOLGA8A C11orf97 GRIN2D AGBL2
